Gene lists read by software from the paper's tables and supplementary files (Rummagene). Names were converted to human gene symbols, whatever the organism studied; row order is not kept.

Genes (366): ACAP1, ACTB, ACTG1, ACTR2, ACTR3, AHNAK, AKAP13, ANAPC16, ANKRD12, ANP32B, APRT, ARF6, ARGLU1, ARHGDIB, ARID5B, ARL6IP4, ARL6IP5, ARLN, ARPC1B, ARPC2, ARPC3, ARPC5, ATP2B1, ATP5F1D, ATP5F1E, ATP5MC2, ATP5ME, ATP5MG, ATP6V0E1, ATP6V1G1, B2M, BANK1, BASP1, BIRC3, BLK, BRK1, BTF3, BTG1, C11orf58, CALM1, CALM2, CALR, CAP1, CAPZB, CAST, CCNI, CCNL1, CD37, CD44, CD48, CD52, CD53, CD55, CD69, CD74, CD79A, CD79B, CD82, CD83, CDC42, CFL1, CHCHD10, CHCHD2, CIB1, CIRBP, CLIC1, CNBP, CNN2, COMMD6, CORO1A, COTL1, COX4I1, COX5B, COX6A1, COX6B1, COX6C, COX7A2, COX7C, COXFA4, CSDE1, CTSS, CXCR4, CYBA, DAZAP2, DBI, DDX17, DDX24, DDX3X, DDX5, DNAJA1, DUSP1, DYNLL1, EDF1, EEF1A1, EEF1B2, EEF1D, EEF2, EIF1, EIF2S3, EIF3E, EIF3F, EIF3G, EIF3H, EIF3K, EIF3L, EIF4A2, EIF4B, EIF4G2, EIF5, EIF5A, ELF1, ELOB, EMP3, ERP29, EVI2B, EZR, FAM107B, FAU, FCMR, FNBP1, FOS, FTH1, FTL, FUS, FXYD5, GAPDH, GDI2, GMFG, GNAI2, GNAS, GPBP1, GPR183, GPSM3, GPX4, GRB2, GSTK1, GTF3A, HCLS1, HERPUD1, HIGD2A, HINT1, HLA-A, HLA-B, HLA-C, HLA-DMA, HLA-DMB, HLA-DPA1, HLA-DPB1, HLA-DQA1, HLA-DQB1, HLA-DRA, HLA-DRB1, HLA-DRB5, HLA-E, HMGB1, HMGN1, HMGN2, HNRNPA0, HNRNPA1, HNRNPA2B1, HNRNPA3, HNRNPC, HNRNPDL, HNRNPH1, HNRNPK, HSP90AA1, HSP90AB1, HSPA8, HSPE1, HVCN1, IER2, IFI16, IFITM2, IRF1, IRF8, ISCU, ISG20, ITGB1, ITM2B, JAK1, JCHAIN, JUN, JUNB, JUND, KLF2, KLF6, KMT2E, LAPTM5, LCP1, LDHB, LGALS1, LIMD2, LRRFIP1, LSM7, LTB, LUC7L3, MBNL1, MCL1, MEF2C, MIF, MOB1A, MORF4L1, MS4A1, MTDH, MTPN, MYCBP2, MYL12A, MYL12B, MYL6, MZT2B, N4BP2L2, NACA, NAP1L1, NCF1, NDUFB11, NFKBIA, NOP53, NPM1, NR4A2, NSA2, NUCLEOLIN, OAZ1, OST4, PABPC1, PARP1, PCBP1, PCBP2, PEBP1, PFDN5, PFN1, PKM, PLAC8, PLP2, PNISR, PNN, PNRC1, POU2F2, PPDPF, PPIA, PPIB, PPIG, PPP1CA, PPP1R15A, PRDX1, PRKCB, PRR13, PRRC2C, PSMA7, PSMB8, PSMB9, PSME1, PTGES3, PTMA, PTPN6, PTPRC, RAC2, RACK1, RALGPS2, RAN, RBM25, RBM3, RBM39, RCSD1, REL, RHOA, RIPOR2, RNASET2, RSL1D1, RSRC2, RSRP1, S100A10, S100A4, S100A6, SAP18, SARAF, SAT1, SEC62, SELENOH, SELL, SERBP1, SERF2, SERP1, SET, SF1, SFPQ, SH3BGRL, SH3BGRL3, SKP1, SLC25A3, SLC25A5, SLC25A6, SMAP2, SMCHD1, SMDT1, SNRPD2, SNRPG, SNU13, SNX2, SNX3, SOD1, SON, SP100, SP110, SPCS1, SRP14, SRRM1, SRRM2, SRSF11, SRSF2, SRSF3, SRSF5, SRSF7, SSR2, SSR4, ST13, STK17A, STK4, SUB1, SUMO2, SWAP70, SYNGR2, TAF1D, TAGAP, TAGLN2, TAPBP, TCEA1, TCF4, TMA7, TMBIM6, TMSB10, TMSB4X, TNFAIP8, TNFRSF13C, TNRC6B, TOMM20, TOMM7, TPI1, TPM3, TPT1, TRIR, TRMT112, TSC22D3, TUBB, UBA52, UBB, UBC, UBE2D2, UBE2D3, UBE2I, UBE2J1, UBE2N, UBL5, UBXN1, UCP2, UQCRB, UQCRH, UXT, VIM, WSB1, YBX1, YWHAB, YWHAZ, ZBTB20, ZFP36, ZFP36L1, ZFP36L2
Column: 13058_2025_1982_MOESM1_ESM.xlsx-B_memory-transcript

Genes (1540): ABCA1, ABI1, ABI3, ABL2, ABRACL, ACAA1, ACAP2, ACTB, ACTG1, ACTN4, ACTR2, ACTR3, ADA2, ADAM10, ADAP2, ADAR, ADGRE2, ADGRE5, ADPGK, ADRM1, AGTRAP, AHNAK, AIF1, AKAP13, AKAP9, AKIRIN2, AKR1A1, AKR1B1, ALOX5, ALOX5AP, AMD1, ANAPC11, ANAPC16, ANKRD11, ANKRD12, ANKRD44, ANP32A, ANP32B, ANXA1, ANXA11, ANXA2, ANXA4, ANXA5, AOAH, AP1M1, AP1S2, AP2A1, AP2M1, AP2S1, AP3S1, APBB1IP, APH1A, APLP2, APOBEC3A, APOC1, APOE, APOL6, APRT, ARF1, ARF4, ARF5, ARF6, ARGLU1, ARHGAP27, ARHGAP30, ARHGAP4, ARHGDIA, ARHGDIB, ARHGEF1, ARID1A, ARID4B, ARL4A, ARL4C, ARL6IP1, ARL6IP4, ARL6IP5, ARL8B, ARLN, ARPC1B, ARPC2, ARPC3, ARPC4, ARPC5, ARRB1, ARRB2, ASAH1, ASAP1, ASH1L, ATF3, ATF4, ATG3, ATM, ATOX1, ATP13A3, ATP1A1, ATP1B3, ATP2B1, ATP5F1A, ATP5F1B, ATP5F1C, ATP5F1D, ATP5F1E, ATP5IF1, ATP5MC1, ATP5MC2, ATP5MC3, ATP5ME, ATP5MF, ATP5MG, ATP5PB, ATP5PD, ATP5PF, ATP5PO, ATP6AP1, ATP6AP2, ATP6V0B, ATP6V0D1, ATP6V0E1, ATP6V1B2, ATP6V1E1, ATP6V1F, ATP6V1G1, ATRAID, ATRX, AUP1, AURKAIP1, B2M, B4GALT1, BACH1, BAG1, BANF1, BASP1, BAX, BAZ1A, BCAP31, BCL2A1, BCLAF1, BID, BIN2, BIRC3, BLOC1S1, BLOC1S2, BLVRA, BLVRB, BNIP2, BNIP3L, BRD4, BRI3, BRK1, BSG, BST2, BTF3, BTF3L4, BTG1, BTG2, BTK, BUD31, BZW1, C11orf58, C12orf57, C19orf38, C19orf53, C1QA, C1QB, C1QBP, C1QC, C1orf162, C3AR1, C5AR1, C6orf62, C9orf72, C9orf78, CACUL1, CACYBP, CALCOCO2, CALM1, CALM2, CALM3, CALR, CAMK1, CAMTA1, CANX, CAP1, CAPG, CAPN2, CAPNS1, CAPZA1, CAPZA2, CAPZB, CASP1, CASP4, CAST, CAT, CBX3, CCDC12, CCDC85B, CCDC88A, CCL2, CCL20, CCND3, CCNDBP1, CCNI, CCNL1, CCT3, CCT4, CCT5, CCT6A, CCT8, CD14, CD163, CD164, CD300A, CD300E, CD300LF, CD302, CD37, CD4, CD44, CD46, CD47, CD48, CD52, CD53, CD55, CD63, CD68, CD74, CD79B, CD81, CD83, CD86, CD9, CD99, CDC37, CDC42, CDC42EP3, CDC42SE1, CDC42SE2, CDK2AP2, CDKN1A, CDKN1C, CDKN2D, CDV3, CEBPB, CEBPD, CELF1, CELF2, CEP350, CFD, CFL1, CFLAR, CFP, CHCHD10, CHCHD2, CHD1, CHD9, CHMP1B, CHMP2A, CHMP2B, CHMP4A, CHMP4B, CHMP5, CHURC1, CIB1, CIRBP, CITED2, CKB, CKLF, CLEC12A, CLEC2B, CLEC7A, CLIC1, CLINT1, CLK1, CLNS1A, CLTA, CLTB, CLTC, CMTM3, CMTM6, CMTM7, CNBP, CNDP2, CNIH4, CNN2, CNPY3, COMMD6, COMT, COPA, COPE, COPS9, CORO1A, CORO1B, CORO1C, COTL1, COX14, COX17, COX20, COX4I1, COX5A, COX5B, COX6A1, COX6B1, COX6C, COX7A2, COX7A2L, COX7B, COX7C, COX8A, COXFA4, COXFA4L3, CPPED1, CPVL, CREG1, CREM, CSDE1, CSF1R, CSK, CSNK1A1, CSNK2B, CST3, CSTA, CSTB, CTDNEP1, CTNNA1, CTNNB1, CTSA, CTSB, CTSC, CTSD, CTSH, CTSL, CTSS, CTSZ, CUTA, CUX1, CX3CR1, CXCL16, CXCL2, CXCL3, CXCL8, CXCR4, CYB5R3, CYBA, CYBB, CYC1, CYCS, CYLD, CYTH1, CYTH4, CYTIP, DAB2, DAD1, DAZAP2, DBI, DBNL, DCAF7, DCTN3, DDAH2, DDIT4, DDT, DDX17, DDX18, DDX21, DDX24, DDX3X, DDX46, DDX5, DDX6, DEK, DGUOK, DHRS7, DHX36, DIAPH1, DICER1, DMXL2, DNAJA1, DNAJB1, DNAJB6, DNAJC15, DNAJC7, DNAJC8, DOCK2, DOCK8, DOK2, DPP7, DPYSL2, DRAP1, DSTN, DUSP1, DUSP6, DYNC1H1, DYNC1I2, DYNLL1, DYNLRB1, DYNLT1, ECH1, EDF1, EEF1A1, EEF1B2, EEF1D, EEF2, EFHD2, EGR1, EHBP1L1, EID1, EIF1, EIF1AX, EIF1B, EIF2S2, EIF2S3, EIF3A, EIF3D, EIF3E, EIF3F, EIF3G, EIF3H, EIF3I, EIF3J, EIF3K, EIF3L, EIF3M, EIF4A1, EIF4A2, EIF4B, EIF4E, EIF4E2, EIF4EBP1, EIF4G2, EIF4H, EIF5, EIF5A, EIF5B, EIF6, ELF1, ELL2, ELOB, ELOC, EML4, EMP3, ENO1, ENSA, ENY2, EPB41L3, EPC1, EPSTI1, ERBIN, ERGIC1, ERGIC3, ERH, ERICH1, ERP29, ERP44, ETS2, EVI2B, EVL, EWSR1, EZR, FAAP20, FABP5, FAM110A, FAM120A, FAM133B, FAM204A, FAM32A, FAM50A, FAU, FBP1, FBXL5, FCER1G, FCGR2A, FCGR3A, FCGRT, FCN1, FERMT3, FGD2, FGL2, FGR, FIS1, FKBP15, FKBP1A, FKBP2, FKBP8, FLI1, FLII, FLNA, FMNL1, FNBP1, FNBP4, FNIP2, FOS, FOSB, FOSL2, FOXP1, FTH1, FTL, FUS, FXYD5, FYB1, G0S2, G3BP1, G3BP2, GABARAPL2, GADD45B, GADD45GIP1, GAPDH, GBP1, GBP2, GBP4, GCA, GCH1, GCHFR, GDI2, GHITM, GIMAP4, GLIPR1, GLIPR2, GLRX, GLUL, GMFG, GNA13, GNAI2, GNAI3, GNAQ, GNAS, GNB1, GNB2, GNB4, GNG2, GNG5, GNS, GOLGA4, GPBAR1, GPBP1, GPI, GPNMB, GPR137B, GPR183, GPR65, GPSM3, GPX4, GRB2, GRINA, GRK2, GRN, GSN, GSTK1, GSTO1, GSTP1, GTF2A2, GTF3A, GTF3C6, GUK1, GYPC, HACD4, HADHA, HCK, HCLS1, HCST, HDLBP, HERPUD1, HES4, HEXB, HHEX, HIF1A, HIGD2A, HINT1, HK1, HLA-A, HLA-B, HLA-C, HLA-DMA, HLA-DMB, HLA-DPA1, HLA-DPB1, HLA-DQA1, HLA-DQB1, HLA-DRA, HLA-DRB1, HLA-DRB5, HLA-E, HLA-F, HM13, HMGA1, HMGB1, HMGB2, HMGN1, HMGN2, HMGN3, HMOX1, HNMT, HNRNPA0, HNRNPA1, HNRNPA2B1, HNRNPA3, HNRNPAB, HNRNPC, HNRNPD, HNRNPDL, HNRNPF, HNRNPH1, HNRNPH3, HNRNPK, HNRNPM, HOOK3, HP1BP3, HRH2, HSBP1, HSD17B11, HSP90AA1, HSP90AB1, HSP90B1, HSPA1A, HSPA1B, HSPA5, HSPA8, HSPB1, HSPD1, HSPE1, HSPH1, ICAM1, ICAM2, ICAM3, ID2, IDH2, IER2, IER3, IER5, IFI16, IFI27, IFI27L2, IFI30, IFI6, IFIT3, IFITM2, IFITM3, IFNAR1, IFNGR1, IFNGR2, IGBP1, IGSF6, IK, IKZF1, IL10RA, IL1B, INPP5D, INSIG1, IQGAP1, IQGAP2, IRAK3, IRF1, IRF2, IRF2BP2, ISCU, ISG15, ISG20, ITGA4, ITGAL, ITGAX, ITGB1, ITGB2, ITM2B, ITSN2, JAK1, JAML, JMJD1C, JPT1, JTB, JUN, JUNB, JUND, KCTD12, KDELR1, KDELR2, KDM6B, KHDRBS1, KIAA0930, KIF5B, KLF10, KLF2, KLF3, KLF4, KLF6, KMT2C, KMT2E, KPNB1, KRAS, KRT10, KRTCAP2, KTN1, KYNU, LACTB, LAIR1, LAMP1, LAMP2, LAMTOR1, LAMTOR2, LAMTOR4, LAMTOR5, LAP3, LAPTM4A, LAPTM5, LARP7, LASP1, LCP1, LCP2, LDHA, LDHB, LEPROT, LEPROTL1, LGALS1, LGALS3, LGALS9, LGMN, LILRA1, LILRA2, LILRA5, LILRB1, LILRB2, LILRB3, LILRB4, LIMD2, LIMS1, LIPA, LITAF, LMAN2, LMNA, LMO4, LNPEP, LPAR6, LPP, LRP1, LRPAP1, LRRC25, LRRFIP1, LSM10, LSM3, LSM4, LSM5, LSM6, LSM7, LST1, LTA4H, LTAP1, LTB, LUC7L3, LY6E, LY96, LYN, LYPLA1, LYST, LYZ, M6PR, MACF1, MAFB, MAP1LC3B, MAP2K3, MAP3K1, MAP3K2, MAP3K8, MAPK1, MAPKAPK3, MAPRE1, MARCKSL1, MBD2, MBNL1, MBP, MCL1, MDH2, MDM4, ME2, MEF2A, MEF2C, METAP2, METRNL, MFSD1, MGAT1, MGST3, MIDN, MIEN1, MIF, MIS18BP1, MKRN1, MMP14, MMP24OS, MNDA, MOB1A, MORF4L1, MORF4L2, MPC1, MPEG1, MPHOSPH8, MPP1, MRFAP1, MRPL14, MRPL20, MRPL33, MRPL34, MRPL41, MRPL51, MRPL52, MRPL54, MRPL57, MRPS34, MS4A4A, MS4A6A, MS4A7, MSN, MSR1, MT1X, MT2A, MTCH1, MTDH, MTHFD2, MTPN, MTSS1, MVP, MX1, MX2, MYCBP2, MYD88, MYDGF, MYH9, MYL12A, MYL12B, MYL6, MYO1F, MYO1G, MYO9B, MZT2B, N4BP2L2, NAAA, NABP1, NACA, NADK, NAGK, NAMPT, NANS, NAP1L1, NCF2, NCKAP1L, NCOR1, NDFIP1, NDUFA1, NDUFA11, NDUFA12, NDUFA13, NDUFA2, NDUFA3, NDUFA6, NDUFAB1, NDUFAF3, NDUFB1, NDUFB10, NDUFB11, NDUFB2, NDUFB3, NDUFB4, NDUFB5, NDUFB7, NDUFB9, NDUFC1, NDUFC2, NDUFS5, NDUFS6, NDUFS7, NDUFS8, NDUFV2, NECAP2, NEDD8, NENF, NFE2L2, NFKBIA, NFKBIZ, NINJ1, NIPBL, NKTR, NOL7, NONO, NOP10, NOP53, NOTCH2, NPC2, NPM1, NR3C1, NR4A1, NR4A2, NRP2, NSA2, NUB1, NUCKS1, NUCLEOLIN, NUDC, NUDT16, NUDT3, NUFIP2, NUMB, NUP214, NUPR1, OAS1, OAZ1, OAZ2, OCIAD1, OGFR, OGFRL1, OLR1, OS9, OSBPL8, OST4, OSTC, OSTF1, OXA1L, P4HB, PA2G4, PABPC1, PABPC4, PABPN1, PAFAH1B1, PAG1, PAIP2, PAK1, PAK2, PAPOLA, PARK7, PARP1, PARP14, PARVG, PCBP1, PCBP2, PCGF5, PCMT1, PCNP, PDCD10, PDCD4, PDCD5, PDCD6, PDCD6IP, PDIA3, PDIA6, PDLIM5, PDXK, PEA15, PEBP1, PET100, PFDN2, PFDN5, PFKL, PFN1, PGAM1, PGD, PGK1, PGLS, PHACTR1, PHB2, PHF20, PHF3, PHIP, PHPT1, PIAS1, PICALM, PIK3AP1, PIK3R1, PILRA, PIM3, PJA2, PKM, PKN1, PLAC8, PLAUR, PLCB2, PLD3, PLEC, PLEK, PLEKHB2, PLEKHO1, PLIN2, PLSCR1, PLXDC2, PLXNB2, PLXNC1, PNISR, PNN, PNRC1, POLE4, POLR1D, POLR2E, POLR2F, POLR2J, POLR2L, POMP, POU2F2, PPCS, PPDPF, PPIA, PPIB, PPIG, PPM1G, PPP1CA, PPP1CB, PPP1CC, PPP1R10, PPP1R12A, PPP1R15A, PPP1R18, PPP1R2, PPP2CA, PPP4C, PPT1, PRAM1, PRDX1, PRDX3, PRDX5, PRDX6, PRELID1, PRKAR1A, PRKCB, PRMT2, PRMT2IP, PRNP, PRPF38B, PRPF40A, PRR13, PRRC2C, PSAP, PSMA3, PSMA4, PSMA5, PSMA7, PSMB1, PSMB2, PSMB4, PSMB6, PSMB7, PSMB8, PSMB9, PSMC1, PSMC5, PSMD4, PSMD7, PSMD8, PSME1, PSME2, PTBP3, PTEN, PTGER4, PTGES3, PTK2B, PTMA, PTP4A2, PTPN1, PTPN18, PTPN2, PTPN6, PTPRC, PTPRE, PTTG1IP, PUM1, PYCARD, PYURF, QKI, RAB10, RAB11A, RAB13, RAB14, RAB1A, RAB2A, RAB31, RAB32, RAB5C, RAB5IF, RAB7A, RAB8A, RAB8B, RABAC1, RABGAP1L, RAC1, RAC2, RACK1, RAD21, RAD23A, RALB, RALBP1, RALY, RAN, RANBP1, RAP1A, RAP1B, RAP2B, RASGEF1B, RASGRP2, RASSF2, RB1, RB1CC1, RBBP4, RBM25, RBM3, RBM39, RBM47, RBMS1, RBMX, RBPJ, RBX1, RCSD1, REEP5, REL, RER1, REX1BD, RGCC, RGS1, RGS10, RGS19, RGS2, RHEB, RHOA, RHOB, RHOC, RHOG, RHOQ, RILPL2, RIN3, RIOK3, RIPOR2, RNASE1, RNASET2, RNF114, RNF13, RNF130, RNF144B, RNF149, RNF181, RNF213, RNF7, RNH1, RNMT, RNPEP, RNPS1, ROCK1, ROMO1, RPN1, RPN2, RRAS, RRBP1, RSF1, RSL1D1, RSL24D1, RSRC2, RSRP1, RTF1, RTN3, RTN4, RTRAF, RWDD1, RXRA, RYBP, S100A10, S100A11, S100A4, S100A6, S100A8, S100A9, S1PR4, SAMHD1, SAMSN1, SAP18, SARAF, SAT1, SCAF11, SCAND1, SCARB2, SCIMP, SCP2, SCPEP1, SDCBP, SDF2L1, SDHB, SEC11A, SEC14L1, SEC61B, SEC61G, SEC62, SELENOH, SELENOK, SELENOS, SELENOT, SELENOW, SELPLG, SENP6, SERBP1, SERF2, SERINC1, SERP1, SERPINA1, SERPINB1, SERPINB6, SERPINB9, SET, SETX, SF1, SF3B1, SF3B2, SF3B5, SF3B6, SFPQ, SFT2D1, SFT2D2, SGK1, SH2B3, SH3BGRL, SH3BGRL3, SH3BP2, SH3GLB1, SH3KBP1, SHISA5, SHKBP1, SHOC2, SIDT2, SIGLEC10, SIVA1, SKAP2, SKIL, SKP1, SLA, SLC11A1, SLC16A3, SLC1A3, SLC25A3, SLC25A5, SLC25A6, SLC2A6, SLC31A2, SLC3A2, SLC43A2, SLC7A7, SLC8A1, SLCO2B1, SLIRP, SLTM, SMAP2, SMCHD1, SMCO4, SMDT1, SMG1, SMIM26, SMIM7, SMS, SNAP23, SNF8, SNRPB, SNRPB2, SNRPC, SNRPD1, SNRPD2, SNRPD3, SNRPE, SNRPF, SNRPG, SNU13, SNX10, SNX17, SNX18, SNX2, SNX3, SNX5, SNX6, SOD1, SON, SOX4, SP100, SP110, SPCS1, SPCS2, SPCS3, SPG21, SPI1, SPN, SPP1, SPPL2A, SQSTM1, SRGN, SRI, SRP14, SRP72, SRP9, SRRM1, SRRM2, SRSF11, SRSF2, SRSF3, SRSF4, SRSF5, SRSF7, SRSF9, SSB, SSBP1, SSH2, SSNA1, SSR1, SSR2, SSR3, SSR4, SSU72, ST13, STAG2, STAT1, STAT2, STAT3, STAT6, STK10, STK17B, STK38, STK4, STMN1, STMP1, STX10, STX11, STX7, STXBP2, SUB1, SUMO1, SUMO2, SUMO3, SUN2, SUPT4H1, SWAP70, SYF2, SYK, SYNCRIP, SYNGR2, TACC1, TAF10, TAF1D, TAF7, TAGLN2, TALDO1, TANK, TAOK1, TAOK3, TAPBP, TAX1BP1, TBCA, TBCB, TBXAS1, TCEA1, TCF25, TCF7L2, TCIRG1, TCP1, TERF2IP, TES, TESC, TGFB1, TGFBI, TGOLN2, THEMIS2, THRAP3, TIMM8B, TIMP1, TIMP2, TKT, TLE4, TLN1, TLR2, TM9SF3, TMA7, TMBIM6, TMCO1, TMED10, TMED2, TMED5, TMED9, TMEM123, TMEM147, TMEM14B, TMEM14C, TMEM160, TMEM165, TMEM167A, TMEM176A, TMEM176B, TMEM179B, TMEM219, TMEM230, TMEM258, TMEM50A, TMEM59, TMOD3, TMPO, TMSB10, TMSB4X, TNF, TNFAIP2, TNFAIP3, TNFAIP8, TNFRSF1A, TNFRSF1B, TNFSF10, TNFSF13B, TNRC6B, TOMM20, TOMM22, TOMM7, TOP1, TPI1, TPM3, TPM4, TPP1, TPR, TPT1, TRA2B, TRAF3IP3, TRAM1, TRAPPC1, TREM2, TRIM22, TRIM38, TRIM44, TRIP12, TRIR, TRMT112, TSC22D3, TSPAN14, TSPO, TUBA1A, TUBA1B, TUBA1C, TUBB, TUBB4B, TUFM, TUT7, TWF2, TXN, TXN2, TXNDC17, TXNL4A, TYMP, TYROBP, U2SURP, UBA52, UBB, UBC, UBE2A, UBE2B, UBE2D1, UBE2D2, UBE2D3, UBE2I, UBE2J1, UBE2L3, UBE2L6, UBE2N, UBE2R2, UBL5, UBXN1, UBXN4, UCP2, UFC1, UFM1, UGP2, UHMK1, UNC119, UNC93B1, UPP1, UQCR10, UQCRB, UQCRC1, UQCRC2, UQCRFS1, UQCRH, UQCRQ, USP15, USP16, USP3, USP8, UTRN, UXT, VAMP5, VAMP8, VAPA, VASP, VCAN, VCP, VDAC1, VDAC2, VIM, VKORC1, VMP1, VPS13C, VPS28, VPS29, VPS35, VSIR, VTI1B, WAC, WAS, WASF2, WASHC4, WDR1, WDR11, WDR83OS, WIPF1, WNK1, WSB1, WTAP, XAF1, XBP1, XRCC5, XRCC6, XRN2, YBX1, YBX3, YME1L1, YPEL2, YPEL5, YTHDC1, YTHDF2, YWHAB, YWHAE, YWHAG, YWHAH, YWHAQ, YWHAZ, YY1, ZBTB7A, ZC3H15, ZC3HAV1, ZEB2, ZFAND5, ZFAND6, ZFP36, ZFP36L1, ZFP36L2, ZFR, ZMAT2, ZNF106, ZNF207, ZNF217, ZNF331, ZNF706, ZNHIT1, ZYX
Column: 13058_2025_1982_MOESM1_ESM.xlsx-CD16_Mono-transcript

Genes (447): AAK1, ACAP1, ACTB, ACTG1, ACTR3, ADD3, AHNAK, AKAP13, AKAP9, ALOX5AP, ANAPC16, ANKRD11, ANKRD12, ANP32B, ANXA1, ANXA2, APRT, ARF1, ARF6, ARGLU1, ARHGAP15, ARHGDIB, ARID4B, ARL4C, ARL6IP4, ARL6IP5, ARLN, ARPC1B, ARPC2, ARPC3, ARPC5, ATM, ATP5F1D, ATP5F1E, ATP5IF1, ATP5MC2, ATP5MC3, ATP5ME, ATP5MG, ATP5PF, ATP6V0E1, ATP6V1G1, ATRX, B2M, BCL11B, BCLAF1, BIRC3, BRK1, BTF3, BTG1, C11orf58, C12orf57, C19orf53, CALM1, CALM2, CALR, CAP1, CAPZA1, CAPZB, CAST, CCNI, CCNL1, CD2, CD247, CD37, CD3D, CD3E, CD3G, CD44, CD47, CD48, CD52, CD53, CD69, CD7, CD74, CD99, CDC42, CDC42SE2, CELF2, CFL1, CFLAR, CHCHD2, CIB1, CIRBP, CLEC2B, CLEC2D, CLIC1, CNBP, CNN2, COMMD6, CORO1A, COTL1, COX4I1, COX5B, COX6A1, COX6B1, COX6C, COX7A2, COX7B, COX7C, COX8A, COXFA4, CSDE1, CST7, CTSW, CUTA, CXCR4, CYBA, CYTIP, DAD1, DAZAP2, DBI, DDIT4, DDX17, DDX18, DDX24, DDX3X, DDX5, DEK, DNAJA1, DNAJB1, DUSP1, DUSP2, DYNLL1, EDF1, EEF1A1, EEF1B2, EEF1D, EEF2, EID1, EIF1, EIF1AX, EIF3E, EIF3F, EIF3G, EIF3H, EIF3K, EIF3L, EIF4A2, EIF4B, EIF4G2, EIF5, EIF5A, ELF1, ELOB, EMB, EML4, EMP3, ENO1, ERP29, ETS1, EVL, EZR, FAM107B, FAU, FLNA, FNBP1, FOS, FOSB, FOXP1, FTH1, FTL, FUS, FXYD5, FYB1, FYN, GAPDH, GCC2, GIMAP4, GIMAP7, GMFG, GNAI2, GNAS, GPR183, GPSM3, GPX4, GSTK1, GTF3A, GUK1, GYPC, GZMA, GZMK, GZMM, HCLS1, HCST, HIGD2A, HINT1, HLA-A, HLA-B, HLA-C, HLA-E, HLA-F, HMGB1, HMGB2, HMGN1, HMGN2, HNRNPA0, HNRNPA1, HNRNPA2B1, HNRNPA3, HNRNPC, HNRNPD, HNRNPDL, HNRNPF, HNRNPH1, HNRNPK, HNRNPM, HP1BP3, HSP90AA1, HSP90AB1, HSP90B1, HSPA8, HSPE1, ICAM3, ID2, IER2, IFI16, IFITM1, IFITM2, IKZF1, IKZF3, IL10RA, IL2RG, IL32, IL7R, IRF1, ISG20, ITGA4, ITGB1, ITGB2, ITM2B, JAK1, JUN, JUNB, JUND, KLF2, KLF6, KLRB1, KMT2E, KTN1, LAMTOR4, LAPTM5, LAT, LBH, LCK, LCP1, LDHA, LDHB, LEPROTL1, LGALS1, LIMD2, LITAF, LRRFIP1, LTB, LUC7L3, LY6E, LYAR, MBNL1, MBP, MCL1, MIF, MORF4L1, MPHOSPH8, MSN, MT2A, MTDH, MYH9, MYL12A, MYL12B, MYL6, MZT2B, N4BP2L2, NACA, NAP1L1, NDUFA1, NDUFB11, NDUFB2, NDUFS5, NEDD8, NFKBIA, NKG7, NKTR, NOP53, NOSIP, NPM1, NSA2, NUCKS1, NUCLEOLIN, OAZ1, OST4, PABPC1, PARK7, PBXIP1, PCBP1, PCBP2, PCSK7, PDCD4, PDIA3, PEBP1, PFDN5, PFN1, PGK1, PIK3IP1, PIK3R1, PNISR, PNRC1, POLR2L, PPDPF, PPIA, PPIB, PPP1CA, PPP1R15A, PPP1R2, PPP2R5C, PRMT2, PRPF38B, PRR13, PRRC2C, PSMA7, PSMB8, PSMB9, PSME1, PSME2, PTGES3, PTMA, PTP4A2, PTPRC, RAC2, RACK1, RAN, RAP1B, RBM25, RBM3, RBM39, RGCC, RGS1, RHOA, RIPOR2, RNF213, RORA, RSL24D1, RSRP1, S100A10, S100A11, S100A4, S100A6, SAMHD1, SAP18, SARAF, SAT1, SCAF11, SEC61B, SEC61G, SEC62, SERBP1, SERF2, SERP1, SET, SF1, SF3B1, SF3B2, SFPQ, SH3BGRL3, SKP1, SLC25A3, SLC25A6, SMCHD1, SMDT1, SNRPD2, SNU13, SOD1, SON, SP100, SPCS1, SPOCK2, SRGN, SRP14, SRRM1, SRRM2, SRSF11, SRSF2, SRSF3, SRSF5, SRSF7, SSR2, SSR4, ST13, STK17A, STK17B, STK4, SUB1, SUMO2, SYNE2, TAGAP, TAGLN2, TAPBP, TBCA, TCF25, TCF7, TERF2IP, TGFB1, TMA7, TMBIM6, TMEM123, TMEM258, TMSB10, TMSB4X, TNFAIP3, TNFAIP8, TNRC6B, TOMM20, TOMM7, TPI1, TPM3, TPT1, TRA2B, TRAF3IP3, TRIR, TRMT112, TSC22D3, TSPO, TUBA1B, UBA52, UBB, UBC, UBE2D2, UBE2D3, UBL5, UBXN1, UQCR10, UQCRB, UQCRH, UXT, VAMP2, VAMP8, VIM, WIPF1, XBP1, XRCC5, YBX1, YWHAB, YWHAZ, ZC3HAV1, ZFP36, ZFP36L1, ZFP36L2
Column: 13058_2025_1982_MOESM1_ESM.xlsx-CD4_TEM-transcript

Genes (757): AAK1, ABRACL, ACAP1, ACTB, ACTG1, ACTR2, ACTR3, ADAR, ADD3, ADGRE5, AHNAK, AKAP13, AKAP9, AKNA, ALKBH7, ALOX5AP, ANAPC16, ANKRD11, ANKRD12, ANKRD44, ANP32B, ANXA1, ANXA11, ANXA2, ANXA6, APBB1IP, APRT, ARF1, ARF6, ARGLU1, ARHGAP15, ARHGAP30, ARHGAP45, ARHGDIA, ARHGDIB, ARHGEF1, ARID4B, ARL4C, ARL6IP4, ARL6IP5, ARLN, ARPC1B, ARPC2, ARPC3, ARPC5, ATM, ATP5F1A, ATP5F1B, ATP5F1D, ATP5F1E, ATP5IF1, ATP5MC2, ATP5MC3, ATP5ME, ATP5MF, ATP5MG, ATP5PB, ATP5PD, ATP5PF, ATP5PO, ATP6V0E1, ATP6V1F, ATP6V1G1, ATRX, AURKAIP1, B2M, BAX, BCL11B, BCLAF1, BIN1, BIN2, BIRC3, BLOC1S1, BPTF, BRK1, BST2, BTF3, BTG1, BTG2, BTN3A2, BUB3, BZW1, C11orf58, C12orf57, C19orf53, C1QBP, C9orf78, CACYBP, CALM1, CALM2, CALM3, CALR, CAMK4, CANX, CAP1, CAPZA1, CAPZB, CASP8, CAST, CBX3, CCDC85B, CCND3, CCNI, CCNL1, CCR7, CCT3, CD164, CD2, CD247, CD27, CD37, CD3D, CD3E, CD3G, CD44, CD47, CD48, CD52, CD53, CD6, CD63, CD69, CD7, CD74, CD8A, CD8B, CD96, CD99, CDC37, CDC42, CDC42SE1, CDC42SE2, CDKN1B, CELF2, CFL1, CFLAR, CHCHD10, CHCHD2, CHMP4A, CHURC1, CIB1, CIRBP, CKLF, CLEC2B, CLEC2D, CLIC1, CLK1, CNBP, CNN2, CNOT6L, COMMD6, COPE, COPS9, CORO1A, COTL1, COX14, COX4I1, COX5A, COX5B, COX6A1, COX6B1, COX6C, COX7A2, COX7A2L, COX7B, COX7C, COX8A, COXFA4, CSDE1, CSNK1A1, CST7, CSTB, CTSW, CUTA, CXCR4, CYBA, CYCS, CYLD, CYTH1, CYTIP, DAD1, DAZAP2, DBI, DDIT4, DDT, DDX17, DDX18, DDX21, DDX24, DDX3X, DDX46, DDX5, DDX6, DEK, DHRS7, DHX36, DNAJA1, DNAJB1, DNAJB6, DNAJC8, DRAP1, DSTN, DUSP1, DUSP2, DYNLL1, DYNLRB1, EDF1, EEF1A1, EEF1B2, EEF1D, EEF2, EID1, EIF1, EIF1AX, EIF2S2, EIF2S3, EIF3A, EIF3D, EIF3E, EIF3F, EIF3G, EIF3H, EIF3K, EIF3L, EIF3M, EIF4A2, EIF4B, EIF4G2, EIF5, EIF5A, EIF5B, ELF1, ELOB, EMB, EML4, EMP3, ENO1, EPB41, EPC1, ERH, ERP29, ETS1, EVI2B, EVL, EZR, FAM107B, FAM133B, FAM177A1, FAU, FBL, FCMR, FIS1, FKBP1A, FKBP8, FLNA, FLT3LG, FMNL1, FNBP1, FNBP4, FOS, FOSB, FOXP1, FTH1, FTL, FUS, FXYD5, FYB1, FYN, G3BP2, GABARAPL2, GADD45B, GADD45GIP1, GAPDH, GCC2, GHITM, GIMAP1, GIMAP4, GIMAP7, GLG1, GMFG, GNAI2, GNAS, GNG5, GNLY, GOLGA4, GPBP1, GPR171, GPSM3, GPX4, GSTK1, GSTP1, GTF3A, GUK1, GYPC, GZMA, GZMM, HCLS1, HCST, HERPUD1, HIGD2A, HINT1, HLA-A, HLA-B, HLA-C, HLA-DPB1, HLA-E, HLA-F, HMGB1, HMGB2, HMGN1, HMGN2, HMGN3, HNRNPA0, HNRNPA1, HNRNPA2B1, HNRNPA3, HNRNPC, HNRNPD, HNRNPDL, HNRNPF, HNRNPH1, HNRNPH3, HNRNPK, HNRNPM, HNRNPUL1, HOPX, HP1BP3, HSP90AA1, HSP90AB1, HSP90B1, HSPA5, HSPA8, HSPB1, HSPD1, HSPE1, ICAM3, ID2, IER2, IFI16, IFITM1, IFITM2, IK, IKZF1, IKZF3, IL10RA, IL2RG, IL32, IL7R, IQGAP1, IRF1, ISCU, ISG20, ITGA4, ITGB1, ITGB2, ITK, ITM2A, ITM2B, JAK1, JTB, JUN, JUNB, JUND, KANSL1, KHDRBS1, KIF2A, KLF2, KLF6, KLRB1, KLRD1, KMT2A, KMT2E, KPNB1, KRT10, KRTCAP2, KTN1, LAMTOR4, LAPTM5, LAT, LBH, LCK, LCP1, LCP2, LDHA, LDHB, LEF1, LEPROTL1, LGALS1, LIMD2, LITAF, LRRFIP1, LSM5, LSM7, LTB, LUC7L3, LY6E, LYAR, MACF1, MAP1LC3B, MBNL1, MBP, MCL1, MCUB, MGAT4A, MGST3, MIF, MORF4L1, MPHOSPH8, MRPL20, MRPL57, MSN, MT2A, MTDH, MYCBP2, MYH9, MYL12A, MYL12B, MYL6, MZT2A, MZT2B, N4BP2L2, NACA, NAP1L1, NAP1L4, NCOR1, NDFIP1, NDUFA1, NDUFA11, NDUFA13, NDUFA3, NDUFB1, NDUFB10, NDUFB11, NDUFB2, NDUFB4, NDUFB7, NDUFB9, NDUFS5, NDUFV2, NEDD8, NELL2, NFKBIA, NKG7, NKTR, NOL7, NOP10, NOP53, NOSIP, NPM1, NR3C1, NSA2, NSD3, NUCKS1, NUCLEOLIN, OAZ1, OCIAD1, OCIAD2, ODF2L, OGA, OGT, ORMDL1, OSBPL8, OST4, OXNAD1, P4HB, PA2G4, PABPC1, PAG1, PAIP2, PAK2, PAPOLA, PARK7, PARP8, PAXX, PCBP1, PCBP2, PCM1, PCNP, PCSK7, PDCD4, PDIA3, PEBP1, PFDN5, PFN1, PGK1, PHF3, PIK3IP1, PIK3R1, PIM1, PIP4K2A, PKM, PLP2, PNISR, PNN, PNRC1, POLR1D, POLR2L, POMP, PPA1, PPDPF, PPIA, PPIB, PPIG, PPP1CA, PPP1CB, PPP1R12A, PPP1R15A, PPP1R18, PPP1R2, PPP2R5C, PRDX1, PRDX2, PRDX6, PRELID1, PRKCH, PRMT2, PRPF38B, PRPF40A, PRR13, PRRC2C, PSIP1, PSMA7, PSMB1, PSMB8, PSMB9, PSMD8, PSME1, PSME2, PTGES3, PTMA, PTP4A2, PTPRC, PYURF, RABAC1, RAC1, RAC2, RACK1, RAD21, RAN, RAP1A, RAP1B, RBL2, RBM25, RBM3, RBM39, RBMX, RBX1, RCAN3, RCSD1, REX1BD, RGCC, RGS1, RGS10, RHOA, RHOG, RHOH, RIPOR2, RNF213, RNPS1, ROCK1, RORA, RSL1D1, RSL24D1, RSRC2, RSRP1, RTF1, RTRAF, RUNX3, RWDD1, S100A10, S100A11, S100A4, S100A6, SAMHD1, SAP18, SARAF, SAT1, SCAF11, SCAND1, SEC11A, SEC61B, SEC61G, SEC62, SELENOH, SELENOK, SELENOW, SELL, SERBP1, SERF2, SERP1, SET, SF1, SF3B1, SF3B2, SF3B5, SF3B6, SFPQ, SH3BGRL, SH3BGRL3, SH3KBP1, SIVA1, SKAP1, SKP1, SLC25A3, SLC25A5, SLC25A6, SLC2A3, SLC38A1, SLFN5, SLTM, SMAP2, SMCHD1, SMDT1, SNRPB, SNRPB2, SNRPD2, SNRPD3, SNRPE, SNRPF, SNRPG, SNU13, SNX3, SNX6, SOD1, SON, SORL1, SP100, SPCS1, SPCS2, SPOCK2, SQSTM1, SRGN, SRP14, SRP9, SRRM1, SRRM2, SRSF11, SRSF2, SRSF3, SRSF5, SRSF7, SRSF9, SSB, SSBP1, SSR2, SSR4, SSU72, ST13, STAT1, STAT3, STK17A, STK17B, STK4, SUB1, SUMO1, SUMO2, SUN2, SVIP, SYF2, SYNE2, TAF1D, TAF7, TAGAP, TAGLN2, TAPBP, TAX1BP1, TBC1D10C, TBCA, TCEA1, TCF25, TCF7, TERF2IP, TGOLN2, THRAP3, TLN1, TMA7, TMBIM6, TMEM123, TMEM258, TMEM50A, TMEM59, TMSB10, TMSB4X, TNFAIP3, TNFAIP8, TNRC6B, TOB1, TOMM20, TOMM7, TPI1, TPM3, TPR, TPT1, TRA2B, TRAF3IP3, TRAM1, TRAPPC1, TRIR, TRMT112, TSC22D3, TSPO, TSPYL2, TSTD1, TTC14, TTC3, TUBA1A, TUBA1B, TUBA4A, TUBB, TXN, U2SURP, UBA52, UBB, UBC, UBE2B, UBE2D2, UBE2D3, UBE2I, UBE2L3, UBL5, UBXN1, UBXN4, UCP2, UFC1, UQCR10, UQCRB, UQCRH, UQCRQ, UXT, VAMP2, VAMP8, VAPA, VDAC2, VIM, VMP1, VPS28, WASF2, WDR83OS, WIPF1, WNK1, XBP1, XRCC5, XRCC6, YBX1, YPEL5, YWHAB, YWHAQ, YWHAZ, ZC3H15, ZC3HAV1, ZFP36, ZFP36L1, ZFP36L2, ZNF207, ZNF292, ZNF706, ZRANB2
Column: 13058_2025_1982_MOESM1_ESM.xlsx-CD8_TCM-transcript

Paper: PMC12063295 (part 1 of 2)
